Gene lists read by software from the paper's tables and supplementary files (Rummagene). Names were converted to human gene symbols, whatever the organism studied; row order is not kept.

Genes (11): PRRC2A, POLR3A, USP9X, ATP2C2, CUL7, ARHGAP6, FRMD4A, DENND5B, PRR32, FMNL1, U2AF2
Column: mmc3.xlsx-Foglio1-Supplementary_Table_3_Additional_variants_identified_in_DENND5B_patients

Paper: PMC10940048
